Paper: PMC6659631
Source: Rummagene, which extracts columns of genes from supplementary tables. Genes are given as human symbols even where the study used another organism, and not in the table's order.

Column: 41467_2019_11280_MOESM4_ESM.xlsx-Supplementary_Figure_1-Supplementary_Figure_1_-Expression_of_NRP_PLXN_and_SEMA3_genes_in_human_lung_tumour_samples_and_autologous_healthy_lung_tissues
Caption: Source Data
Genes (14): NRP1, NRP2, PLXNA1, PLXNA2, PLXNA3, PLXNA4, PLXND1, SEMA3A, SEMA3B, SEMA3C, SEMA3D, SEMA3E, SEMA3F, SEMA3G
